Paper: PMC7898440
Source: Rummagene, which extracts columns of genes from supplementary tables. Genes are given as human symbols even where the study used another organism, and not in the table's order.

Column: 13024_2021_422_MOESM1_ESM.docx-2-Gene_IDs
Caption: the disease groups included in this study, as shown in supplementary data (Suppl. Fig. **1**)  Additional file 1 The document file contains supplementary figures and tables. Suppl. Fig. 1: Summary of frontal cortex cohorts used in current study. Further clinical features and neuropathological details of the cohort are given in the Additional file 2. Suppl. Fig. 2 Sample cohorts used in the study. A) Comparison of ages of the diverse pathological cohorts used in the study. B) Graph presents a comparison of post-mortem intervals to the time of autopsies. Suppl. Table 1: List of primary antibodies and their applications in the current study. Suppl. Table 2: List of secondary antibodies and their applications in current study. Suppl. Table 3: High-density PrP (HDP) interactors commonly found in the HDFs of all sCJD subtypes. Suppl. Table 4: High-density PrP (HDP) interactors commonly detected between the high-density fractions of sCJD-MM2 and sCJD-VV2 subtypes
Genes (11): NSF TPP1 SYN1 TPPP SYN2 NEFL CRYM EPDR1 IDH3A PPT1 HSPA9

Column: 13024_2021_422_MOESM4_ESM.xlsx-Sheet1-Unnamed_3
Caption: although higher than the HDFs from Con and sCJD subtypes (Fig. 5a, Additional file **4**)  Additional file 4. The spreadsheet gives the average peptide counts and SEM of the cytoskeletal and cytoskeletal-associated proteins from the HDF pools from frontal cortex lysates of control brains and those other neurodegenerative samples described in the study. It also contains the results of the post-hoc intergroup analyses of these peptide counts
Genes (43): ACTB TUBB TUBB3 MAPRE3 FLNA FLNB STMN4 TUBA1A STMN2 ARPC5L MAP1B NEFL STMN1 PFN1 TUBB4A ACTR3B TUBAL3 FLG2 TUBA4A ACTC1 ARPC4 ARPC1B PLEC MAPRE2 ARPC1A ACTR3 TUBA1C FLNC TUBA8 MAPT ACTR2 TUBB4B MAP2 TUBB6 TUBB1 TUBB2A ARPC2 ABLIM3 NEFM NEFH FLG PFN2 MAP1A

Column: 13024_2021_422_MOESM7_ESM.xlsx-HDF_unique_PrP_interactors-Unnamed_1
Caption: Additional file 7. The additional file contains spreadsheets with averaged normalized mass spectrometric data after removal of candidates found in beads only controls (unique peptide counts), for the interactors of high-density prion protein oligomers in cerebral cortices from controls and neurodegenerative cases included in the study
Genes (43): LAMP1 RTN1 GSTP1 MYH10 CAPZB KLC1 VSX2 NEFM ITIH2 PDIA3 DHX15 ZGPAT WWC3 STMN1 PSD3 RAN TRIM28 SYPL1 C6orf58 HSPB7 PRDX6 KLK7 SET ALDOB TBCB QDPR PDK1 RAC1 ATP5PO MT-ATP6 HNRNPK UCHL1 MYL9 CALU PAFAH1B1 PGM1 ALDH2 CDC42 CALR ANXA5 ARF4 TUFM MUC5B

Column: 13024_2021_422_MOESM7_ESM.xlsx-Summary_of_HDPs_detected-Unnamed_4
Genes (14): ASAH1 PCLO SPAG1 GGCT SYN1 WWC3 SYN2 ZGPAT PIGR SLPI PPT1 SYPL1 EPDR1 TPP1

Column: 13024_2021_422_MOESM7_ESM.xlsx-Summary_of_HDPs_detected-Unnamed_6
Genes (23): SYN2 UBA1 HSPA9 NSF LCN1 PSD3 SEPTIN9 PCLO IDH3A EPDR1 CRYM PHF24 TPP1 PPT1 SYN1 PRDX5 STX1B SCRN1 SPAG1 TPPP NEFL SEPTIN3 QDPR
